Gene lists read by software from the paper's tables and supplementary files (Rummagene). Names were converted to human gene symbols, whatever the organism studied; row order is not kept.

Genes (11): NEK5, CDK1, ARHGAP44, MYO9A, MYT1L, H4C3, NOL4, ZSCAN12, SERPINA6, ZSCAN23, TP63
Column: 12864_2024_Article_10642.nxml-Table_3-Gene_name

Paper: PMC11282608
